Paper: PMC7917738
Gene lists read by software from the paper's tables and supplementary files (Rummagene). Names were converted to human gene symbols, whatever the organism studied; row order is not kept.

Column: ijms-22-01845.nxml--Gene
Caption: The involvement of AQP isoforms in the settings of inflammation-related pathologies is summarized in **Table 2**  AQPs’ involvement in inflammatory diseasesAQP1RatMouseAQP2AQP3AQP4AQP5AQP7AQP8AQP9AQP12
Genes (9): AQP4, AQP5, AQP7, AQP9, AQP2, AQP3, AQP12A, AQP8, AQP1
